Paper: PMC8244220
Source: Rummagene, which extracts columns of genes from supplementary tables. Genes are given as human symbols even where the study used another organism, and not in the table's order.

Column: 12864_2021_7822_MOESM1_ESM.xlsx-Table_S1-Table_S1_The_primers_for_qRT-PCR_and_SNP_of_candidate_genes
Caption: non-knob geese was performed. After removing low-quality reads and adaptor sequences, a range of 45,**1**  Additional file 1: Table S1. The primers for qRT-PCR and SNP of candidate genes. Table S2. The sequence accessions of DIO2 protein in various species. Table S3. Summary of RNA-seq data for each sample. Table S4. Mapping statistics for each sample for transcriptom. Table S5. The number of differentially expressed genes. Table S6. Mapping statistics for each individual for the whole genome re-sequencing. Table S7. SNP calling for the whole genome re-sequencing. Table S8. Positively selected genes harbored in the positively selected regions. Table S9. The expression pattern and population differentiation values of candidate genes
Genes (12): DIO2 LPL ADCY2 VTN NOS2 COP1 THRB HMMR ADCY8 PLCB1 NEXMIF PRLR

Column: 12864_2021_7822_MOESM1_ESM.xlsx-Table_S8-Unnamed_2
Genes (284): CFLAR COP1 CACNA1I BCAR3 ANKS1B ANKFN1 DNTTIP2 CBLB CCNA2 AMACR NEXMIF OTX1 FNBP1L SDCBP TAFA5 DLK1 C9 BLOC1S6 ZNF106 REEP5 GSC GABRA3 PNPLA4 PLA2G4F CAMK2G HYCC2 ROR2 SOCS2 UBR5 CEP152 CNTN1 NINJ1 SLC10A7 P2RX6 CERK AFG2A EIF4B COPS2 TACR1 SPTBN5 SHC4 CEP20 TTK TMSB4X IL31RA FBN1 AGMO CMYA5 SCAMP1 MBTD1 RPAP2 IFT57 THOC2 SLC1A1 IL6ST SMAD1 MYOT ZNF474 ALCAM SMARCA1 CA10 FMN2 OXCT1 NCOA2 ADGRB3 ELOVL2 ARHGAP25 GNAT3 SLCO5A1 FBN2 NDNF XIAP ZFAND5 HINT1 SQOR DAB2 TTC29 SEC24C CD47 FAM228B EPHA6 EXOSC9 DUT GLP2R GANC ANAPC10 LNPEP DCP2 AFG2B EMP2 CDC7 ZSWIM8 INS ABCC1 CWF19L2 GABRG3 MRPL23 VPS13D GOLIM4 TRPC6 EPHX4 RLIM CDS1 GLMN GRAP2 MAK LSM6 FAM13B BLTP1 SOX11 TENM1 GKN1 SF3B6 SMARCA5 SECISBP2L WDPCP PARG GKN2 GABBR2 CDKN1A DNAL1 BBS12 CEP128 GYG1 TEKT5 DMXL1 TMEM255A TNIP3 PAPPA2 IL21 TMEM100 JAG1 CLIC5 ADD2 ORC2 CRADD RNF150 USP53 MMAA OTUD4 GABRE PTBP3 NDUFB3 AIFM3 DIPK1A BMP10 CCDC172 POU6F2 PSME4 MTHFD2 SOCS1 PLD5 VCL MTF2 LRTM1 SLC7A4 TP53I3 BCKDHB TH HSDL2 SLC4A5 MAD2L1 TRPC3 METTL15 BEGAIN ZNF827 SNRNP27 DGKB MFSD2B TBC1D9 DHRS3 NR3C2 FAXC CAPN3 ZBTB33 CASP10 POFUT4 ANTXR1 GPR75 TMED5 RGS7 TVP23A NDST2 TMEM62 POU4F2 PXDN PARVB GCM2 MOB1A FGF2 FAM120A C1QTNF3 SNX2 GUCY1A2 RDH8 CDC42SE2 MYT1L TGFBR3 PARVG AFF1 GAS7 SLC30A4 DIO2 PKD2L2 ZFPM2 SNAP25 HIVEP1 ANXA5 CTXN3 BTBD8 PTGR2 SLX4IP CACNA2D3 NSMAF SLC16A2 RPL5 NADK2 CCDC18 TOM1L1 PTCH1 UTP18 TMEM87A NUDT6 PHF2 LINGO2 RPL7L1 WDR25 HTR1D DCLK2 ACYP2 DR1 GRIA3 EVI5 MKKS LMBRD2 VPS39 DTWD1 QRFPR ATF7IP2 DEXI TSHZ3 SMIM13 PRRC1 TMEM131L IGF2 RAB44 RIMS1 LCA5 TENT2 BICD2 TMC1 IL1RAPL1 KIF18A CIITA ACP1 GALK2 KDM4C ADAD1 EHBP1 BBX ALKAL2 SATB1 RMI1 ARL15 FBXL17 GRIN2A PPIL2 MRPS30 ABI3BP DSCAM LACTB2 SCARF2 BMPR1B MIDEAS SLC12A1 FKBP1B BBS7 DNAH9 TRAM1 MYOZ2 HFM1 TET3 ADAMTS3 GCNT2

Column: 12864_2021_7822_MOESM1_ESM.xlsx-Table_S9-Table_S9_The_expression_pattern_and_population_differentiation_values_of_candidate_genes
Genes (12): ADAMTS3 DIO2 TENM1 TEKT5 NEXMIF CDC7 DCP2 FBN2 TMEM131L AIFM3 PTCH1 TRPC6

Column: 12864_2021_7822_MOESM1_ESM.xlsx-Table_S9-Unnamed_3
Genes (13): RIMS1 CA10 TRPC3 RGS7 TRPC6 OTX1 ADD2 ADAMTS3 PLA2G4F BMPR1B NEXMIF TAFA5 ABI3BP
